Paper: PMC6613933
Gene lists read by software from the paper's tables and supplementary files (Rummagene). Names were converted to human gene symbols, whatever the organism studied; row order is not kept.

Column: v1.xml-Table_1-Disease
Genes (11): HTT, FXN, JPH3, AR, TBP, AFF2, ATN1, ATXN1, TWNK, PPP2R2B, CACNA1A
